Paper: PMC5192506
Source: Rummagene, which extracts columns of genes from supplementary tables. Genes are given as human symbols even where the study used another organism, and not in the table's order.

Column: genes-07-00130.nxml--Target_Gene
Genes (5): KMT5A TP53 HIF1A KRT81 TMEM260
